Paper: PMC4518498
Source: Rummagene, which extracts columns of genes from supplementary tables. Genes are given as human symbols even where the study used another organism, and not in the table's order.

Column: mmc2.xlsx-141119_pid_genes_6069_nonsyn_or-Gene_symbol
Caption: candidate genes mediating T cell function or genes known to cause monogenic immune defects (**Table S1**)  Table S1. Related to Figure 3Whole-exome sequencing was used to screen for mutations in candidate genes known to cause monogenic immune defects (list of genes in supplementary table Table S2). We extracted genomic DNA from peripheral blood from two affected individuals (Cd46-deficient patients CD46-2 [sibling of CD46-1] and CD46-3), performed whole-exome capture by using in-solution hybridization (Agilent All Exon Kit V5) and generated sequencing on the Illumina HiSeq 2000. Resulting reads were aligned to the reference human genome (UCSC Genome Browser hg19, GRCh37) with the Novoalign software package (Novocraft Technologies). Duplicate reads, resulting from PCR clonality or optical duplicates, and reads mapping to multiple locations were excluded from downstream analysis. The only gene containing rare and damaging variants common to both subjects was CD46, as had been previously shown for both unrelated, Caucasian individuals. The respective mutations of patient CD46-2 were heterozygous variants c.175C>T (p.R59X) and c.G104G>A (p.C35Y), and patient CD46-3 had a homozygous variant in c.286+1G>C (RefSeq NM_172359) in exon 2. These mutations were confirmed by Sanger sequencing (not shown). NOTE: Positions with normalized SIFT probabilities less than 0.05 are predicted to be deleterious, those greater than or equal to 0.05 are predicted to be tolerated. Also, columns EVS and 1KG indicate the minor allele frequencies in two large population genetics databases, and all positions observed are not rare and are thus not suggestive of causing a rare immune defect. The seemingly rare mutation in TARP 38299727 occurs very frequently in our inhouse database of normal donors and is therefore also not suggestive of being causal
Genes (15): CD46 CHUK CTNNA3 IL12RB1 LAMTOR5 NCSTN NFATC1 PIK3C2A PIK3C2B PIK3C2G PIK3CB PIK3R2 PIK3R3 PRKCQ TARP

Column: mmc4.xlsx-Sheet1-ID
Caption: 403 transcripts differentially expressed between CD3+CD46-activated T cells of the HD and patient CD46-3 (**Table S3**)  Table S3. Related to Figure 4Gene list of the 403 genes differently expressed between CD3+CD46-activated T cells (2 hr) isolated from Patient CD46 3 and an age- and sex-matched healthy donor. Arrays were performed as technical triplicates
Genes (311): AARS1 ABCE1 ACSL4 ADO ADORA2A AEN AGO2 AKTIP APOL3 APPL2 ARHGEF18 ARID4A ARL17A ARL6IP5 ASB3 ATOSA ATP1B1 BAG3 BCL2A1 BCL2L11 BTN3A2 BZW2 CAMSAP1 CBLB CCDC28A CCDC86 CCND3 CCSER2 CD109 CD40LG CD69 CDC14A CDC14B CDK5R1 CDKN2D CERK CHSY1 CHURC1 CIAO2B CLEC2B CLIC1 COQ8A CREM CRIM1 CSF2 CSRNP1 CTSL CYTH4 DCUN1D5 DDX21 DDX24 DENND6A DESI1 DHRS13 DIS3L DNTTIP2 DPP4 DUSP18 DUSP2 DUSP5 DUSP6 EBNA1BP2 EEF2K EGR2 EHD1 EIF5B EMB EMP1 ENO1 ERAP2 ERCC5 ESF1 EVI2A EVL EXOSC6 EZH2 F5 FABP5 FAM117B FASLG FGD3 FGF9 FLOT2 FLT3LG FOSB FOXJ2 FYB1 GADD45A GAGE12B GAGE12C GAGE12E GAGE12F GAGE12G GAGE12H GAGE12I GAGE2B GAGE2C GAGE4 GAGE5 GAGE6 GAGE7 GBP2 GBP5 GCNA GDPD5 GEM GFI1 GFOD1 GLRX GLUD1 GNPDA1 GPAA1 GPR137B GPR171 GPR65 GPT2 GRAMD1A GTF2H2 GTPBP4 GZMA H2AC8 HAVCR2 HBA1 HBA2 HBB HBE1 HIVEP3 HK2 HNRNPAB HSP90AB1 IER3 IFNAR2 IFNG IL11RA IL13 IL3 IL5 INSIG1 IPO7 JAML JARID2 KCNA3 KCTD12 KCTD7 KDM2B KDM6B KIF21A KLF10 KLF9 KLHL24 KLRB1 LDLR LDLRAP1 LFNG LRRC37B LRRC8B LRRN3 LTBP4 LUZP1 MAP2K3 MAP4K2 MAPRE2 MARS2 MAT2A MATK MGAT4A MICB MINPP1 MPZL2 MPZL3 MRPL32 MRPS17 MRPS6 MT2A MXD4 MYB MYBL1 MYOM2 NAB1 NAMPT NAP1L4 NDFIP2 NFATC1 NFIB NFIL3 NLRC3 NME1 NOLC1 NOP16 NPM3 NR4A3 NRIP1 NSG1 NUB1 NXT1 OGA OR2A4 OSBPL7 OTUD4 PAICS PASK PCMTD1 PDE12 PFAS PHF6 PHLDA1 PHLDB1 PIK3CD PKIA PKM PLA2G4B PLPP6 PMAIP1 POLR1C POTEE POTEM POU2AF1 PPAT PRDM8 PRNP PSAT1 PSIP1 PTPN22 PUM3 PUS7 PYROXD1 RAB39B RAN RASGRP2 RGS16 RIOK1 RIPOR2 RNASET2 RNF125 RNF19A RPF2 RRP15 RRS1 SACS SAE1 SC5D SDCBP SEH1L SEMA4C SERPINE2 SERTAD1 SFPQ SFXN1 SGK1 SGSH SH3YL1 SLA SLAMF1 SLC1A5 SLC25A19 SLC25A5 SLC3A2 SLC40A1 SLC5A3 SLC7A1 SLC7A5 SLFN5 SNUPN SOX8 SPAG9 SPINT2 SPRY1 SRPK1 SSH2 STARD4 STK36 STK38 STMN3 SUN2 TAGAP TARS1 TBC1D10C TCP11L2 TFRC THBS1 TLE3 TMC6 TMEM88 TNFSF8 TOB1 TOMM34 TOMM40 TOR1AIP1 TPM2 TRIB1 TRIT1 TSC22D3 TUBA1C URB2 UTP4 VMP1 WASHC4 WDR12 WDR43 XPOT YARS1 YES1 YPEL3 ZCCHC14 ZFP90 ZFR2 ZNF33B ZNF540 ZNF593 ZNF680 ZSWIM7

Column: mmc5.xlsx-Sheet1-ID
Caption: and patient CD46-3 (Table S3) revealed that almost 30% of these genes (118 genes, **Table S4**)  Table S4. Related to Figure 3Genes differently expressed in T cells from Patient CD46-3 and a healthy donor identified by GMO that specifically functioning in metabolic processes of the cells
Genes (118): ABCE1 ADORA2A AKTIP ARHGEF18 ARID4A ARL6IP5 BAG3 BCL2L11 CBLB CCND3 CDC14B CDK5R1 CDKN2D CHURC1 CREM CSF2 DNTTIP2 DUSP2 DUSP5 DUSP6 EEF2K EGR2 EIF5B ENO1 ESF1 EZH2 FASLG FGD3 FGF9 FOSB FOXJ2 GADD45A GFI1 GPR65 GTF2H2 GTPBP4 GZMA HBB HBE1 HIVEP3 HNRNPAB HSP90AB1 IER3 IFNAR2 IFNG IL13 IL3 IL5 INSIG1 IPO7 JARID2 KDM6B KLF10 KLF9 LDLR LDLRAP1 LRRN3 LTBP4 MAP2K3 MAP4K2 MRPS17 MXD4 MYB MYBL1 NAB1 NAMPT NDFIP2 NFATC1 NFIB NFIL3 NLRC3 NME1 NRIP1 NUB1 OGA OSBPL7 PASK PHF6 PKIA PLA2G4B PMAIP1 POU2AF1 PRDM8 PRNP PSIP1 RAN RASGRP2 RGS16 SAE1 SDCBP SEMA4C SERPINE2 SERTAD1 SFPQ SGK1 SOX8 SPAG9 SPINT2 SPRY1 SRPK1 STK36 STK38 STMN3 THBS1 TLE3 TNFSF8 TOB1 TOR1AIP1 TPM2 TRIB1 TSC22D3 UTP4 ZFP90 ZNF33B ZNF540 ZNF593 ZNF680 ZSWIM7

Column: mmc3.xlsx-Sheet1-ADA
Caption: T cell function or genes known to cause monogenic immune defects (Table S1 and **S2**)  Table S2. Related to Figure 3Shown is a list of genes in which mutations have been known to cause monogenetic immune defects and which have been screened for mutations in the CD46-deficient patients
Genes (80): AIRE AP3B1 ATM BLM BLNK BLOC1S3 BTK CARD9 CASP10 CASP8 CD19 CD27 CD28 CD3E CD40 CD8A CLEC7A CORO1A DCLRE1C DOCK8 DTNBP1 FAS FASLG FCGR3A FCGR3B FOXP3 GATA2 HPS1 HPS3 HPS4 HPS5 HPS6 ICOS IL10 IL17F IL17RA IL21R IL7R IRF8 ITK JAK3 LAMTOR5 LIG4 LRBA LYST MAGT1 MLPH MRE11 MST1 MYO5A NCOR2 PIK3R1 PLCG2 PNP PRF1 PRKCD PTPRC RAB27A RAG1 RAG2 SH2D1A SLC2A1 SLC3A2 SP110 STAT1 STAT3 STAT5B STX11 STXBP2 TBK1 TICAM1 TLR3 TNFRSF13B TNFSF13B TRAF3 UNC13D UNC93B1 WAS XIAP ZAP70
